Source: Rummagene, which extracts columns of genes from supplementary tables. Genes are given as human symbols even where the study used another organism, and not in the table's order.

Genes (16): FOXK1 ZNRF2 TPI1 WDR20 CAD PFKFB2 PABIR2 YAP1 IRS2 HSPB1 CCDC6 MICALL1 DUT LSR LMO7 EML3
Column: zjw2487.nxml--Approved_gene_symbol
Caption: contributing to the overall ratio of 7.1 for three quantified peptides from this protein (**Table I**)  14-3-3 affinity-captured proteins identified by both their d0/d4 ratios and phosphopeptidesSeventeen proteins, represented by 44 phosphopeptides, were found in both the d0/d4 (±insulin) ratio screen (supplemental Table 1) and phosphorylation site identification screen (marked by * beside the gene symbols in supplemental Tables 1 and 3). The sequence within the square brackets indicates the phosphopeptide identified by mass spectrometry, whereas the extended sequence outside of the brackets is shown to aid identification of motifs that may be recognized by the protein kinases that phosphorylate these sitesAKT1S1 (PRAS40)CADCCDC6DUTEML3FAM122BFOXK1HSPB1IRS2LMO7LSRMICALL1PFKFB2TPI1WDR20YAP1ZNRF2

Paper: PMC2773716
